Source: Rummagene, which extracts columns of genes from supplementary tables. Genes are given as human symbols even where the study used another organism, and not in the table's order.

Genes (39): ACSL6 MTMR7 INPP5K ERBB3 PCCB PYGL UAP1L1 SLC25A19 SLC13A2 HPGD MBOAT7 DHCR24 GLRX CHKB PLA2G4A AKR1A1 SEC11C OGT GALNT4 COX6C GBA1 SARDH FUCA2 GART ALAS1 AUH PAPSS1 ACOX2 AMPD2 GPX1 KARS1 MAN2A1 ALDH1A1 PNPO ADSL GSR VAPB GATM HDLBP
Column: 41540_2017_33_MOESM14_ESM.xlsx-LipidGeneRelationGEMs-Unnamed_1; 41540_2017_33_MOESM9_ESM.xlsx-ReducedMetabolitesAffectSpace-Unnamed_84
Caption: or lipid pathways for each of the branches of TDL is provided in supplementary **S12Data.xlsx**  Data Set 12

Genes (54): ALOX5AP ACOX2 APP PRKCD HPGD PCSK5 HDLBP HPGDS PIP5K1B FYN VAPB PYGL PLA2G2F PLAAT3 DHCR24 CHKB PCCB ATP6AP2 GBA1 MBOAT7 MED1 ACSL6 INPP5K FAR1 PIK3CG CUBN CCR9 SPCS1 PIP5K1A MTMR7 NMU PPARA CDIPT HEXB HEBP1 BMP1 GPX2 AKR1B10 CLPS PGK1 PLA2G2A ABHD4 SEC11C SIN3A CYP4B1 PIGQ SARDH PLA2G2D EDN1 PRKCE PLA2G12A GPX1 PLA2G4A THEM4
Column: 41540_2017_33_MOESM8_ESM.xlsx-Lipid_Related_Genes-UniguesGenesLipidRelated; 41540_2017_33_MOESM10_ESM.xlsx-For_Plotting_Genes-Reactome_Genes
Caption: Specifically for Mus musculus, these 696 genes were potentially impacting 789 predicted classes/groups (supplementary **S6Data.xlsx**)  Data Set 6

Genes (51): PRKCD MTMR7 PNPO INPP5K GPX1 PPP3CA ACOX2 NAA10 SLC25A19 GPX2 GART HDLBP ALAS1 MBOAT7 PRKCE PCCB HPGD SLC13A2 GALNT4 GSR GBA1 OGT GATM VAPB KARS1 ERBB3 FUCA2 GLRX ALDH1A1 PLA2G4A CYP4B1 SLK ATP2A3 COX6C DHCR24 AMPD2 ACSL6 UAP1L1 CHKB SARDH MAN2A1 ADSL PAPSS1 PPP3R1 PPM1A SEC11C PYGL MAP2K1 DAPK2 AUH AKR1A1
Column: 41540_2017_33_MOESM10_ESM.xlsx-For_Plotting_Genes-Connection_to_Ileum_Metabolic_Model; 41540_2017_33_MOESM9_ESM.xlsx-Genes_Connecting_Metabolic_Mode-Connection_to_Ileum_Metabolic_Model
Caption: lipids were significantly different between GF and M8 mice ileum samples (Fig. 4b, supplementary **S8Data.xlsx**)  Data Set 8

Genes (47): CDIPT OGT PIK3CG PLA2G4A PIP5K1B AUH ALDH1A1 ACOX2 NAA10 PLA2G12A ABHD4 FAR1 PCCB DHCR24 HPGD INPP5K AZGP1 PRKCE FUT2 CUBN PLA2G2F GPX2 EIF2AK3 ACSL6 PNLIPRP2 PLEKHA1 PIGR NRIP1 PLA2G2A PIP5K1A GUSB HDLBP GRK6 CHKB PRKCD PPARA CLPS GPX1 SOAT1 HEXB DGKQ GBA1 AKR1A1 PLA2G2D HPGDS PRMT3 ALOX5AP
Column: 41540_2017_33_MOESM10_ESM.xlsx-For_Plotting_Genes-LipidMaps_Genes; 41540_2017_33_MOESM7_ESM.xlsx-LipidMapsCommonGenesDiffExp-Unique_Lipid_Genes_impacted_in_Mono_Ileum_1_Study
Caption: lipids were significantly different between GF and M8 mice ileum samples (Fig. 4b, supplementary **S8Data.xlsx**)  Data Set 8

Genes (96): PCSK5 PLA2G2F CHKB AKR1A1 THEM4 GSR HPGD PLA2G12A CUBN ATP2A3 EDN1 PAPSS1 GPX2 ACSL6 CLPS PLAAT3 PIP5K1B OGT SPCS1 NRIP1 ERBB3 ALOX5AP PPARA SLC25A19 SOAT1 FUT2 DHCR24 DGKQ PNLIPRP2 PPM1A SARDH FUCA2 AUH PIGR SLK ALDH1A1 FAR1 APP COX6C PRMT3 GRK6 SLC13A2 PYGL PLEKHA1 MED1 HEBP1 UAP1L1 AKR1B10 EIF2AK3 GALNT4 CDIPT PIP5K1A GATM BMP1 ADSL SEC11C SIN3A NAA10 HDLBP VAPB ABHD4 INPP5K PLA2G4A PIGQ PPP3CA MTMR7 KARS1 MAP2K1 PRKCE GART PLA2G2A AMPD2 HEXB MBOAT7 CCR9 AZGP1 PIK3CG PNPO PGK1 GUSB NMU MAN2A1 FYN ACOX2 CYP4B1 GLRX PRKCD HPGDS DAPK2 GBA1 GPX1 ATP6AP2 ALAS1 PLA2G2D PPP3R1 PCCB
Column: 41540_2017_33_MOESM10_ESM.xlsx-For_Plotting_Genes-Compilation_of_Genes; 41540_2017_33_MOESM10_ESM.xlsx-Rearranged_Plot-Compilation_of_Genes
Caption: lipids were significantly different between GF and M8 mice ileum samples (Fig. 4b, supplementary **S8Data.xlsx**)  Data Set 8

Genes (45): SIRPA ERBB3 PRKCD PYCARD NCF2 APP DEFB1 CFI IKBKG PSMC6 FBXW9 MAP2K1 NRAS THEM4 MLST8 TNFRSF17 UBE2E1 PIP5K1A POLR3F PPP3CA KLRG1 CASP9 SIAH2 BRWD1 ATG12 PSMB8 NFATC3 CYBA PRKCE AP1M1 TEC PRLR FYB1 PSMB9 LTF LCP2 FYN FGF9 MAP2K7 PSMB10 EIF4G2 PIP5K1B ERAP1 ITCH CENPE
Column: 41540_2017_33_MOESM6_ESM.xlsx-MatchingDataPNAS_Study-In_our_set
Caption: mice. These could potentially impact the resorption/circulation of bile acid in the ileum (supplementary **S4Data.xlsx**)  Data Set 4

Genes (25): PRLR EIF4G2 TNFRSF17 PSMB8 PSMB9 APP NRAS FYN NCF2 PRKCD IKBKG AP1M1 TEC MAP2K1 PSMC6 CYBA FBXW9 FGF9 PSMB10 ERBB3 UBE2E1 ERAP1 CENPE SIAH2 BRWD1
Column: 41540_2017_33_MOESM6_ESM.xlsx-MatchingDataPNAS_Study-Unnamed_12
Caption: mice. These could potentially impact the resorption/circulation of bile acid in the ileum (supplementary **S4Data.xlsx**)  Data Set 4

Genes (985): CPT1A PAQR8 HLCS PNPLA2 ACSL6 DPM3 PRKCG ESRRA B3GALT1 NDUFAB1 INPP5J FAR2 CLK1 NPC1 DHRS4 RXRA SYT1 LSS PIK3C2G DGAT2 PLCE1 PLCD4 COQ2 RARA MED16 FUT9 PDPK1 ESR2 PCCA AACS FUT1 APOB PAFAH1B2 PIP5K1C STT3A PTGER2 TBXA2R PECR ICMT ESCO2 SLC10A4 CYP11A1 GDPD5 PLA2G10 CPNE3 PLEKHA8 PI4K2B HSD17B2 HPGDS PLPP6 AKR1A1 SDHB CRABP1 ECHS1 STARD5 ACSL1 SDHA SGPP2 SMPDL3B CROT B4GALT4 CERS4 RFTN1 SLC27A1 CDS1 INPP5B SMPD4 OGT ALDH3A2 PRKCE CDS2 SCD STAT5A NQO1 NSD1 B3GALT4 HEXB NPC1L1 CYSLTR1 SULT2B1 RARB TXNIP PGGT1B HADH HIBCH FADS6 CPT1B NR1I2 SMPD1 RARG PLSCR1 LPCAT4 CHPT1 CYP39A1 APOA4 DECR1 SUCLG2 B4GALT6 PRKAR2B MSR1 LIPG ESR1 BCKDHB ACSBG2 INPP5E ACBD4 PLA2G2D ST3GAL3 RARRES2 LIPA DHCR7 SPHK2 PIGL PLSCR4 GDPD4 PIGZ ATP6V0A1 LYPLA1 FABP9 GGT7 ANXA11 ECI1 PLEKHA1 MCCC2 PIGC PLLP PHOSPHO1 STARD6 NMRK1 ALOXE3 SFTPB GPX2 HADHA HSD17B4 CYP7A1 SPTLC1 PLCD3 SCD5 PTGR1 CHKB NMRK2 MMD GBA1 ENPP7 PRKCH PLCL2 RDH5 CLU PIK3C3 DGKA SYT16 B3GNT3 ACSL4 PNPLA6 ZDHHC18 ALDH9A1 BCO1 PON1 PGS1 PTGER1 CYP1A2 TBXAS1 ST6GALNAC6 ETNK1 ARHGAP35 DAD1 PTGDR IDI2 GPD1 HPGD PLEKHA6 NR1H4 PRMT7 EDNRA PRMT2 TM7SF2 B3GNT5 LSR SHBG OSBP LIAS ZDHHC2 PSPH SLC10A6 RBP7 B3GALNT1 AGPS DGKD NSMAF PIP4P1 SYT14 ESRRB ST8SIA5 AKR1D1 DGKZ PI4KB RXRG PSAP PDK2 PPARG PCLO PLAA ACAT1 PLD1 CAVIN2 GGT5 SLC27A6 FASN RABGGTB SLC10A1 NMT1 ELOVL3 ACBD7 ACOT11 PAFAH1B3 PTGS2 SLC22A5 LRPAP1 GPR65 APOBR B3GALT2 AR ALDH1A3 ACSL3 BCO2 LPCAT1 MFGE8 SREBF2 SAMD8 OLAH PIKFYVE CYP2R1 ANXA9 PIGB CCKBR APOC3 APOA5 INPP5A FLOT1 ACAD11 NR1I3 ACOT4 PLPP3 GC AZGP1 ANG B4GALT2 PIK3CB ANXA1 FUT7 OXSM HEMK1 RAD54L2 ZDHHC3 SHPK PRKD2 CUBN PLD3 ACACB PNPLA3 NR3C2 ST6GALNAC1 SUCLG1 FABP1 OCRL LIPE ALDH1A1 ACADS SLC10A2 PLIN2 ABO INPP5D PMEPA1 GPX7 PLA2G1B ELOVL6 MECR SLC25A29 ZDHHC17 FDFT1 ATP8A1 MLYCD NR1H3 CYP51A1 ST6GALNAC5 ABCA1 PPT1 CEPT1 TTPA PLEKHA2 VDR FUT4 PTDSS2 MVD RBM14 A4GALT CERS5 NR1H2 ACOT2 VKORC1 ACOT1 PAQR9 NQO2 GPX1 FDPS BUD23 PLPP1 MBOAT1 PAQR7 PTGS1 CYP8B1 ATP8B1 CLPS ST3GAL6 ACBD5 APOA1 PLCB2 ITPR3 INPPL1 PLA2G5 ADIPOR1 COQ7 GAL3ST1 LIPM BPNT2 COQ6 PICALM APOD NUDT10 DAGLA PAG1 GBGT1 GLTP PDK1 AOAH PIGT LPL PHYH ST3GAL5 INPP1 ITPR1 GPX6 EIF2AK3 HDLBP PNPLA5 IMPA2 SYNJ1 PRDX6 MCAT PON3 PAQR6 PTGFRN FABP2 MINPP1 ARSG PHYHIP SQLE PIGW ACADSB PLIN5 MED4 SGMS2 CYP19A1 BAAT PRMT5 SUCLA2 GPAM DECR2 PIGP NEU1 YWHAH HSD17B13 B3GALT5 PLIN1 ADH4 PTPMT1 ACER1 LIPN PLA2R1 DGKQ METTL6 NAGA FFAR2 PNPLA1 PTGER4 NUDT3 LDLRAD3 MBTPS1 RRAGC PRKAB2 GCNT2 PIK3R5 FADS3 RDH12 APOBEC1 MCEE B4GALNT1 CYP2E1 PLD5 PRMT8 ST6GALNAC3 PLA2G12B PIK3CG IDI1 ECHDC3 PLCH2 PIGH HMGCS2 S1PR2 PIK3R3 GDPD2 CD36 STAR STT3B AHCYL1 CHAT ELOVL7 GNPAT SPHKAP GPX4 PLCB1 CARM1 RABGGTA ST8SIA1 CXCL16 FADS1 SGPL1 INPP5K PIP4P2 FKBP4 DLD ACAD10 PHB2 CALM1 SLC18A2 A3GALT2 OXCT1 ZDHHC9 FABP5 PAQR5 ABCG1 GM2A RBP4 GDPD3 FPR3 PTEN LIPH SLC37A1 LTC4S SPHK1 ATP10A SCP2 ACSBG1 LPAR4 GPAT4 AGAP2 CAV1 ACACA ACADL EHHADH BPNT1 PRKAG3 SERINC1 DPAGT1 SEC14L4 ST3GAL1 IVD ACSM1 ABCB11 PLA2G4A ISYNA1 SLC27A4 PITPNB ABCC1 AMACR ACSM3 PCTP RDH13 ATP5MC2 IP6K1 PITPNM2 GMEB2 HSD17B10 DEGS2 SLC10A3 PDSS2 SYT2 UBIAD1 PPARGC1B LCLAT1 PRKCA PLP2 CBR1 SMPD2 ESCO1 ALDH7A1 STARD3 ABHD4 PIGK NEU3 ST8SIA6 AGPAT5 AGPAT3 GPD2 PLA2G2C PGRMC2 ST6GALNAC4 PEMT PMVK LCN8 ASAH1 HADHB SGMS1 AGK APOF PRKCZ PDIA3 PITPNC1 PDSS1 CNR2 ACBD3 PLA2G2F GDPD1 MIOX LDLR RBP3 PRKAG1 FABP6 PLA2G4F CYP24A1 ST3GAL2 PLA2G6 PLA2G4D RDH16 AUH DGKB APOA2 DGKK CERT1 ECHDC2 CYP11B1 PLA1A LTB4R2 DGAT1 SLC22A16 HNF4A HEXA PLCXD1 RBP1 CYP27B1 SRD5A3 ALDH2 SOAT2 GALC GALNTL5 PTGER3 RLBP1 APOC1 PRMT1 MMUT PLSCR3 LCAT PLPP4 NUDT12 PLCD1 TNR PTGES2 DNAJA1 RBP2 PPARD CHM CRYZ LYPLA2 PIP5K1A PPT2 OLR1 PLCG1 LDLRAP1 GPLD1 APOH LIPC HACL1 CYP26A1 ANXA3 AADAC TINAGL1 GRK6 S1PR5 DBT GGPS1 AGPAT4 ALG1 NCF1 CYB5A STARD4 PDK3 ALOX12B ACADM ACOX2 PLA2G12A LTA4H PNPLA8 ACAD8 ALDH1A2 MT-ND5 GCNT3 NR2F2 GPIHBP1 HSD11B1 PRKD3 PAFAH2 DHRS1 LRP10 PLA2G15 IPPK PRMT6 PIK3R2 ATP8B3 PTAFR PLEKHA4 FABP3 HHAT CYP26B1 DLAT PIP4K2B SLC27A2 HSD17B8 PLPP2 S1PR3 PLA2G4B LTB4R PCYOX1 PIP5K1B FADS2 HMGCL DBI MSMO1 ADH7 SRD5A2 BCKDHA FN3K CH25H LBP LPIN1 PI4K2A PIGV RDH14 CHKA SLCO2A1 PNLIPRP2 LIPF PLCXD3 ACOX1 FFAR3 DPM2 ACBD6 ALOX15 PIGX PIGR MTTP ACAD9 HSD3B1 PAK1IP1 HOXA1 PDHB HMGCS1 SREBF1 COX10 PIK3CA APOE GPX5 PIK3AP1 OSBPL5 GGT1 NEU4 CYP27A1 SULT1E1 CRAT PRMT3 PLP1 RDH10 PLPP7 SLC22A4 EPHX2 PISD PI4KA PCCB NAPEPLD PIK3R1 CYTH3 PLSCR2 HSD3B2 PGRMC1 SRA1 DGKE NAA10 DGKG PCYT1A PIK3R6 PIK3CD ACSL5 PRKCI NCOA3 FCER1A PRKCB SGPP1 CCN5 PIK3R4 UGT1A1 DHRS7 SC5D NCOA1 APOL6 NAAA MALL PLCB3 CYSLTR2 NR3C1 PLA2G4C CYP17A1 PAQR4 GPR6 ALDH8A1 GUSB LEP HSD17B12 PIGS ARSA NRIP1 IP6K2 VAMP2 INPP5F PGR PLTP ALOX5AP PLPP5 KDSR PDK4 ITPKC NR2C1 ACHE PIGQ HSD17B11 ITPK1 CERS6 ZDHHC7 GK2 APOC4 PLA2G2E PIP4K2C INPP4B MT-ND4L PTGIR PDHX ATP5MC1 PNPLA7 PIGN RETSAT ZDHHC1 ANGPTL3 ECHDC1 SH3GLB1 SYNJ2 PIGM EGLN2 COQ9 NCOA6 CRABP2 NMT2 NUDT4 DAPP1 MVK PLCG2 ITPKA CNR1 HSD3B7 PEBP1 PAQR3 PITPNM1 GPR68 AGPAT1 PLA2G7 PRKCD ANXA2 ABHD5 GPAA1 SMPD3 B4GALT7 ITPKB ATP6V0C ELOVL2 PLCH1 CYP7B1 ADH1A MOGAT2 PLEKHA3 ENPP6 GPX3 PLA2G2A UGGT1 GPBAR1 ITPR2 NUDT11 PPARGC1A CRLS1 ABCA4 RDH11 PRKAA1 PTGES FAAH GLB1 ACOX3 ACOT6 PRKAB1 INPP4A CPT2 HMGCR RXRB MGLL ELOVL5 PIGA PPARA CEL SOAT1 FNTA PIK3C2A ADIPOQ MTMR12 FPR1 NCOA2 CERS2 PITPNM3 ALOX5 FA2H AASDHPPT PTDSS1 PCYT2 RCHY1 ACER2 LPAR1 GGTA1 LPAR3 CERK SLC25A20 ACOT9 B4GALT1 PSAT1 COQ3 NR5A1 GLA DDHD1 CPT1C HS2ST1 SLC27A5 PLCL1 SMPDL3A PITPNA ECH1 ACER3 HSD17B6 DDOST ECI2 PYURF ST3GAL4 PTGFR NCOR1 EBP UIMC1 PIP4K2A APOM ACP6 BCKDK ADIPOR2 CYP11B2 DHCR24 PTGDS LRP8 PAFAH1B1 PIGF SLC27A3 NEU2 ACOT7 ACAT2 B4GALT5 CHST12 B4GALNT2 PLA2G4E COQ5 UGT1A9 BTD DHRS3 CDIPT HSD17B1 ACAA2 HSD17B3 PIGO PLCB4 IP6K3 DEGS1 OSBPL8 PHYHD1 DPM1 RARRES1 FNTB SHH STAT5B VLDLR GCDH PLA2G3 PCYT1B ASAH2 AGPAT2 PRKAG2 SCGB2B2 HNRNPLL JMJD6 PTGDR2 PTGES3 IMPA1 MT-ND2 ACOT8 WIPI1 GBA2 SPTLC2 KAT6A UGCG ACOT12 B3GNT4 APOC2 FFAR1 HSD17B7 FUT2 DAGLB OSBP2 PTGIS SRD5A1 LPGAT1 PLD2 PNLIP LRAT FABP7 MCCC1 NAA20 ZDHHC15 UBR5 TLR4 PLPPR5 S1PR1 ACSS2 LPAR2 HSD11B2 SERPINA6 DHRSX DHRS9 ALOX12 AWAT2 B3GNT2 PLCZ1 DLST S1PR4 SLC37A2 EGLN3 HEXD PRKCQ SLC33A1 MBOAT2 SCAP IPMK ADH5 FAR1 SCGB1A1 PLD4 GDE1 SLC10A5 MOGAT1 FABP4 PRKD1 PLEKHA5 SGK3 STS ZMPSTE24 CYP46A1 ACADVL NR5A2 B4GALT3
Column: 41540_2017_33_MOESM7_ESM.xlsx-LipidMaps_Mouse_Connections_Gen-GeneSymBolCaps; 41540_2017_33_MOESM7_ESM.xlsx-Unique_Genes-GeneSymBolCaps
Caption: above, we identified 51 unique genes potentially affecting lipid metabolism (Fig. 3c and supplementary **S5Data.xlsx**)  Data Set 5

Genes (514): CD24 PSMB10 NBR1 ELOA TIMM8B ABHD4 FUT2 UBA2 ECD ARHGEF7 MTIF2 KRTCAP3 ADAMDEC1 FRG1 OSER1 RAB4A DTD2 GTF2B WRAP53 NECTIN3 YBX3 ID2 PCSK7 APP FAR1 STYX AKR1B10 VTI1B CDT1 PLA2G4A SLC60A1 ATP2A3 REG4 NIT1 PRLR EGLN1 PIK3CG ACP2 RPL35 NAA60 PDXP RCN1 UBE3C PTPRE COL20A1 ACSL6 MTMR7 HEXIM1 CKAP4 UBAP1 BBC3 CNDP2 SDHAF1 MAGI1 SLC16A11 HLF ERBB3 PPIB GPRC5C ABCC5 MRPL33 HDLBP TRAK1 GPX2 AZGP1 YIPF4 MAP2K1 MRPL19 KRT12 SNRNP27 ZNF394 CBFA2T2 PPP3R1 SUMO3 ST8SIA4 NRAS INA KPNA1 SOAT1 MCL1 TMED5 PRELID1 PDCL3 RUNX1 MAD2L1BP TMEM183A UBE2E1 CCL8 DNAJB12 TMED9 EDN1 MTPN AUH CUBN SMC5 ADAM8 PLA2G2F AP1M1 SMDT1 EPHA1 PPM1A ZNF292 ZIC5 SLK FBXW9 CCNI PYCARD ATG12 AHDC1 TMEM176B NIPAL2 MRPL11 TNFRSF17 GALNT11 PLAAT3 AMPD2 POLR3F KCNK1 MRPS25 MAGI3 TMSB10 KHDRBS1 PCCB MAP2K7 DNAJC14 PTPN18 NHERF1 TPD52L1 MATK PRKCE NUPR1 XPR1 ITM2B DEDD PDE7A CRYL1 ENPP4 BBX CREBRF ZC3H3 TRMT10C CMTM6 BASP1 FOXJ3 CCDC71 ATG13 DCLK1 SNRNP25 LTF ECE2 RUNX2 NICN1 PIP5K1B SIDT1 UBP1 CYBA APLF RANGRF SCAF11 ISL1 TTYH2 WDR77 POLR1E GGNBP2 VASH2 WWP2 PVR MLST8 TCTA CCNH RPP40 NGDN ADSL ARX RAB20 BCL2L2 PAPSS1 HNRNPR MCUB MARCKS HPGDS UBE4A UAP1L1 SNX16 MEF2D THPO CRAMP1 MED1 DDIT4L GRB7 ZFAND5 NR2C2 ZSCAN21 PSME3IP1 TMEM176A EMG1 KARS1 ZC3H12A GTF2A1 VPS9D1 LIPT2 ASXL1 TSR1 FKBPL CLPS GUSB ACVR2A PLA2G2A GBA1 RORC SLC25A19 ALDH1A1 PSMC6 SLC1A4 SLC50A1 CIAO2A CLCA2 RPRD2 CEMIP2 PLEK BFAR MRPS24 SAA1 HIRA NGEF CFI FKBP3 SECISBP2L PYGL TEC PSMB9 NFKBIZ LAMP1 LYSMD1 URM1 CHRDL1 FYB1 SSBP1 DNAJC15 CD244 SIGLEC5 CASC3 GALNT4 ALAS1 ATXN7 SPCS1 TEX261 FAM76A SLC30A2 SLC25A38 CATSPERZ GTPBP2 DMBT1 ATAD1 ACTA1 TOMM7 ESRP2 GRK6 LCP2 MAST3 CD47 TNK1 SAP30L NFATC3 KAT2A PNLIPRP2 CSNK1D GTPBP6 AAR2 ADAM9 CYP4B1 TMBIM6 PLA2G12A YWHAQ ZBTB8A TSPAN6 FBRS ZFYVE27 CTNS GATM MTF1 RHEBL1 KCNE3 TCEA1 METTL1 PATJ PPP6R3 GPX1 NHP2 SYVN1 ACOX2 SLC8A3 SIAH2 EIF2AK1 TAF10 BAZ2A LRP6 RBL2 ABCC6 TNRC6A SLU7 CNNM1 GPC6 KLRG1 ABCE1 F8A1 FAM3B ITCH PDLIM5 CAPN2 AGBL5 SIN3A PRMT3 DGKQ PRKCD ARHGEF16 RNF44 TENT5C LSM1 PDCD7 RTF2 AKR1A1 EID1 NARF STEAP1 FUNDC1 DEFB1 ERAP1 ARHGEF5 GART TCN2 TOM1L2 TUT7 PLEKHA7 FYN CDK12 PBRM1 PLA2G2D SLC25A44 HPGD CLCN7 JCHAIN PCSK5 THEM4 CUL9 BRWD1 HPN BMX CHKB COX6C CLRN3 HEXB PCMT1 HEBP1 CCR9 GAD1 KLHDC3 SIRPA MEPCE TMEM87A UHMK1 MUS81 PPP3CA GPATCH8 SPSB4 UBXN2A ABT1 SUCNR1 DYRK1A ATP6AP2 MYO7B FUCA2 MECP2 MGAT3 MYO1B ELP2 BCL2L11 GABARAP PGAP2 IFT172 TSPAN5 EDEM2 HOPX DAP BRD2 NAA10 SLC52A2 RPS6KA4 GIPC2 GLRX CACNB4 CPXM2 SLF2 MAN2A1 NRIP1 SLC12A6 THRA CASP9 KAT7 NSMCE4A SLC2A10 SEC11C CTDSPL CDIPT ANKMY2 NUCB2 PPARA NIP7 RPS24 JADE1 SEC61A1 CRBN CHMP3 UBE2R2 FOXJ2 KCTD9 RNF146 GFI1B GPC4 SARDH CHD7 SLC13A2 TBC1D10B LASP1 SYNPO PIP5K1A SPINK4 IKBKG HCK PRDX4 FHIT CRY2 ATG4B HABP2 VAPB EPHB2 ARHGEF2 OGT TPM4 GSR PIGR CHURC1 RRP7A PIGQ PPP1R1B HBP1 MBOAT7 MSL1 SYNE4 DHCR24 DAPK2 BLTP3B PNPO CETN3 PSMB8 BUD31 FOSL2 CLCA4 MMP7 TBC1D22A RMND5A ALOX5AP FGF9 THOC1 CHCHD1 BOK MAP3K12 TRPM5 SLC2A9 CYCS REEP5 ENSA RAB22A AKIRIN2 ING3 TRIM27 RETNLB EFNB2 DNAJC24 SYF2 FAM184B TNRC18 LATS2 EIF4G2 EIF2AK3 INPP5K CENPE LAMP2 DNAJB4 ALKBH5 SLC25A46 SGTA PTTG1IP MAF1 TOPORS CACFD1 FES PLEKHA1 HNRNPU MPP1 NCF2 VAT1 RIPK3 DNAJB1 CDHR5 ZNF235 NMU EAF2 BMP1 THAP7 DEFA4 NECAP2 UTRN PGK1
Column: 41540_2017_33_MOESM7_ESM.xlsx-DiffGenesMicroarray-Stat_Diff_Genes_Ileum; 41540_2017_33_MOESM9_ESM.xlsx-RawIleumTranscriptionData-Unnamed_0
Caption: above, we identified 51 unique genes potentially affecting lipid metabolism (Fig. 3c and supplementary **S5Data.xlsx**)  Data Set 5

Genes (42): PCCB GSR PNPO GBA1 VAPB KARS1 UAP1L1 ALAS1 AMPD2 SLC25A19 HDLBP PYGL ATP2A3 ERBB3 GLRX COX6C GPX1 MBOAT7 AKR1A1 SLC13A2 PPM1A PLA2G4A AUH GATM ALDH1A1 ACSL6 OGT FUCA2 SEC11C GART HPGD ACOX2 DHCR24 CHKB GALNT4 INPP5K PAPSS1 DAPK2 MTMR7 MAN2A1 SARDH ADSL
Column: 41540_2017_33_MOESM9_ESM.xlsx-ReactionsAffected-Unnamed_1
Caption: Of the 696 differentially regulated transcripts, 54 were relevant/implicated to the ileum GEM (supplementary **S7Data.xlsx**)  Data Set 7

Genes (5): MAP2K1 PPP3CA NAA10 GPX2 CYP4B1
Column: 41540_2017_33_MOESM9_ESM.xlsx-ReactionsAffected-Unnamed_4
Caption: Of the 696 differentially regulated transcripts, 54 were relevant/implicated to the ileum GEM (supplementary **S7Data.xlsx**)  Data Set 7

Genes (40): MTMR7 DAPK2 VAPB ERBB3 PCCB ALDH1A1 ACOX2 PAPSS1 ADSL PLA2G4A INPP5K MAN2A1 GSR ACSL6 KARS1 HPGD MBOAT7 PYGL COX6C SLC13A2 GALNT4 CHKB GPX1 FUCA2 GBA1 AKR1A1 OGT SLC25A19 UAP1L1 PNPO AMPD2 GATM GLRX GART AUH HDLBP DHCR24 SEC11C SARDH ALAS1
Column: 41540_2017_33_MOESM9_ESM.xlsx-MetabolitesAffectedComplete-Unnamed_92
Caption: Of the 696 differentially regulated transcripts, 54 were relevant/implicated to the ileum GEM (supplementary **S7Data.xlsx**)  Data Set 7

Genes (6): MTMR7 PLA2G4A AKR1A1 GBA1 OGT VAPB
Column: 41540_2017_33_MOESM9_ESM.xlsx-Sheet1-Unnamed_5
Caption: Of the 696 differentially regulated transcripts, 54 were relevant/implicated to the ileum GEM (supplementary **S7Data.xlsx**)  Data Set 7

Paper: PMC5676686
